Paper: PMC7519908
Gene lists read by software from the paper's tables and supplementary files (Rummagene). Names were converted to human gene symbols, whatever the organism studied; row order is not kept.

Column: 41419_2020_3013_MOESM3_ESM.xlsx-GeCKO_positive_sgRNAs_in_SNU1-Gene
Caption: Supplemental table 2
Genes (18): ZP2, ECT2, PPP4R3B, BRCA2, CDC73, NOX3, BRI3BP, SLC25A40, TPM3, CPB2, SLC44A5, TMEM178A, FIMP1, HACD4, VIRMA, DRC3, IL12RB1, COX15
